Paper: PMC3570604
Gene lists read by software from the paper's tables and supplementary files (Rummagene). Names were converted to human gene symbols, whatever the organism studied; row order is not kept.

Column: v1.xml-Table_1-Gene
Genes (14): AKT2, ANGPTL3, APOB, CELSR2, CFTR, CIITA, ILRUN, MTLN, NLRC5, PLIN1, PNPLA2, SLC2A4, TRIB1, TTN

Column: v1.xml-Table_2-Gene
Genes (33): ALDH1L2, ATP13A5, CCDC178, CHCHD1, CSF2RB, DMD, FBN1, GPR139, IDH2, IL36RN, ITGA6, KIF17, LARP7, LLGL2, LRRC8C, LUC7L3, MAD1L1, METTL3, MUC16, NFX1, NLRP5, OTOGL, OTUD7B, PPIP5K1, RANBP2, RAPGEF5, RBMX, SLC38A10, SUV39H1, SYNE1, TOMM22, TUSC3, UTP20
